Paper: PMC12378386
Source: Rummagene, which extracts columns of genes from supplementary tables. Genes are given as human symbols even where the study used another organism, and not in the table's order.

Column: Datasheet2.csv--gene_name
Genes (372): AARS2, ABCG8, ACACA, ACACB, ACAD9, ACADM, ACAT1, ACAT2, ACTN3, ADAMTS13, AGK, AIFM1, AKR1D1, ALDH4A1, ALDH6A1, ALDOA, ALK, AMPD1, AMPD2, AMPD3, ATAD3A, ATP5F1A, ATP5PO, ATPAF2, B3GALNT2, B4GAT1, BCS1L, C1QBP, CA2, CA4, CA5A, CALR, CARS2, CAV3, CBLIF, CD46, CDAN1, CDK5, CFH, CFI, CHCHD10, CHEK2, CLN5, CLPB, COA8, COG3, COG8, COL4A1, COQ4, COQ8A, COQ9, COX10, COX11, COX14, COX16, COX20, COX4I1, COX5A, COX6A2, COX6B1, COX8A, COXFA4, CPT2, CRAT, CRPPA, CTSD, CYC1, CYP27A1, DAG1, DARS2, DGUOK, DHFR, DLD, DNAJC19, DNAJC5, DNM1L, DTYMK, EARS2, ECHS1, EMB, FARS2, FASTKD2, FBXL4, FDX2, FKRP, FKTN, FLI1, FOXRED1, GAA, GATA1, GATA2, GATD1, GCLC, GCSH, GFM1, GFM2, GK, GLRX5, GOT2, GRN, GTPBP3, GYS2, HACE1, HADHB, HAGH, HBB, HIBCH, HIF1A, HK1, HLA-DRB1, HMGCL, HMGCS2, HMOX1, HPDL, HS6ST2, HSD17B10, HSPD1, HTRA2, IBA57, IFT56, INPP5K, IRAK1, ISCA1, ISCU, JAK2, KARS1, KCNN4, KIF23, KLF1, KY, LARGE1, LARS2, LDHA, LDHAL6A, LDHAL6B, LDHB, LDHC, LDHD, LETM1, LIAS, LIN28B, LIPA, LIPT1, LIPT2, LMO1, LONP1, LPIN1, LRPPRC, LYRM4, LYRM7, LYST, MDH2, MECP2, MECR, MICOS13, MIPEP, MLIP, MPC1, MPL, MPV17, MRPL12, MRPL3, MRPL39, MRPL44, MRPS14, MRPS16, MRPS2, MRPS22, MRPS28, MRPS34, MRPS7, MRS2, MT-ATP6, MT-CO1, MT-CO2, MT-CO3, MT-ND1, MT-ND2, MT-ND3, MT-ND4, MT-ND5, MT-ND6, MTFMT, MTHFD1, MTO1, MTRFR, MVK, MYC, MYCN, NADK2, NARS2, NAXD, NAXE, NDUFA1, NDUFA10, NDUFA11, NDUFA12, NDUFA13, NDUFA6, NDUFA8, NDUFA9, NDUFAF1, NDUFAF2, NDUFAF3, NDUFAF4, NDUFAF5, NDUFAF6, NDUFAF8, NDUFB10, NDUFB11, NDUFB3, NDUFB7, NDUFB8, NDUFB9, NDUFC2, NDUFS1, NDUFS2, NDUFS3, NDUFS4, NDUFS6, NDUFS7, NDUFS8, NDUFV1, NDUFV2, NFS1, NFU1, NGLY1, NSUN2, NSUN3, NUBPL, NUDT14, OBSCN, OCRL, OGDH, OPA1, PARK7, PC, PDHA1, PDHX, PDP1, PDSS1, PDSS2, PER2, PET100, PET117, PEX2, PFKFB2, PFKM, PHKG2, PHOX2B, PIEZO1, PIGA, PIK3CG, PITRM1, PLA2G6, PLEC, PLPBP, PMPCB, PNKD, PNPLA2, PNPLA8, PNPO, PNPT1, POLG, POLG2, POLRMT, POMGNT1, POMGNT2, POMK, POMT1, POMT2, PPCS, PRORP, PRSS12, PUS1, PYGL, RARS1, RARS2, RB1, RHAG, RHCE, RHD, RMND1, RNASEH1, RPS14, RRAGC, RRM2B, RXYLT1, SARS2, SAT1, SCO1, SCO2, SDHA, SDHB, SERAC1, SFXN4, SIL1, SLC13A3, SLC16A1, SLC16A3, SLC16A7, SLC16A8, SLC19A1, SLC1A2, SLC25A10, SLC25A12, SLC25A13, SLC25A19, SLC25A26, SLC25A3, SLC25A4, SLC25A42, SLC2A1, SLC2A3, SLC31A1, SLC39A8, SLC4A1, SLC4A4, SLC5A12, SLC5A8, SLC7A7, SOD1, SPP1, SQOR, STAT2, STAT4, STIM1, SUCLA2, SUCLG1, SURF1, SYNJ1, TANGO2, TARS2, TCIRG1, TEFM, TET2, TIGAR, TIMM22, TIMM50, TIMMDC1, TK2, TMEM126B, TMEM70, TOMM7, TOP2A, TP53, TPK1, TPP1, TRAPPC12, TRMT10C, TRMT5, TRMU, TSFM, TUFM, TWNK, TXN2, UPB1, UQCC2, UQCC3, UQCRB, UQCRC2, UQCRH, UQCRQ, USB1, VARS2, VPS13A, WARS2, XK, YARS1, YARS2, YME1L1, ZNFX1

Column: Datasheet4.csv--gene_symbols
Genes (37): CBLIF, CFH, CFI, CLN5, CYP27A1, DHFR, FLI1, GATA2, GATD1, GCLC, HACE1, HBB, HMGCS2, HPDL, HS6ST2, JAK2, LARGE1, LDHA, LDHAL6B, LYST, MPV17, MRPS14, PEX2, PRORP, RHD, SCO2, SIL1, SLC2A1, SLC4A4, SLC5A12, SPP1, STAT2, STAT4, STIM1, TK2, TRMT5, WARS2
